Paper: PMC8745428
Gene lists read by software from the paper's tables and supplementary files (Rummagene). Names were converted to human gene symbols, whatever the organism studied; row order is not kept.

Column: ijms-23-00215.nxml--Gene_ID
Caption: the manufacturer’s protocol (Bio-Rad, Hercules, CA, USA). HPRT gene was used for results normalization. **Table 3**  RT-qPCR primersHPRTreverseStau1CDH2THBS1TWIST1SNAI2 (SLUG)VIM (Vimentin)ZEB1SNAI1ZEB2SERPINEKRT19CAV2CALD1NOTCH1METEGFRSMAD2BMP1PLEK2MSNNUDT13STAU2DESM1ITGAVILKIL1RNVCANMMP2ITGA5STAT3MST1RJAG1FGFBP1OCLNTIMP1DSPSPARCIGFBPPacGAPDHCDH1ANKRD57
Genes (36): BMP1, CALD1, CAV2, CDH1, CDH2, DSP, EGFR, FGFBP1, GAPDH, HPRT1, IL1RN, ILK, ITGA5, ITGAV, JAG1, KRT19, MET, MMP2, MSN, MST1R, NOTCH1, NUDT13, OCLN, PLEK2, SMAD2, SNAI1, SOWAHC, SPARC, STAT3, STAU2, THBS1, TIMP1, TWIST1, VCAN, ZEB1, ZEB2
